Paper: PMC12754399
Gene lists read by software from the paper's tables and supplementary files (Rummagene). Names were converted to human gene symbols, whatever the organism studied; row order is not kept.

Column: mmc1.docx-0-Table_S1
Genes (6): ATF4, EIF2AK4, NDUFS1, NDUFS3, SDHB, UQCRFS1
